Source: Rummagene, which extracts columns of genes from supplementary tables. Genes are given as human symbols even where the study used another organism, and not in the table's order.

Genes (8): AIFM1 EPHX2 GADD45A OGG1 TLR3 XAB2 XPC XRCC1
Column: 12917_2017_Article_1263.nxml--Gene
Caption: primers and SuperScript II (Life Technologies, Inc.). cDNA samples were analyzed using microarray methods (V**1**)  List of PrimersIFN-γTLR3Cyclin G1AIFM1EPHX2GADD45AOGG1Smad7XAB2XPCXRCC1

Paper: PMC5688657
